Gene lists read by software from the paper's tables and supplementary files (Rummagene). Names were converted to human gene symbols, whatever the organism studied; row order is not kept.

Genes (23): AURKB, CDC20, MCM2, MCM6, CKS2, CDCA3, CDK6, RAD51AP1, E2F2, MCM10, PLK4, CDK7, CCNB2, CDK4, CCNB1, CDCA5, MCM3, MCM7, MCM4, RFC4, CDC45, CCNA2, MCM5
Column: pgen.1004642.s014.doc-0-Gene
Caption: inhibitors analyzed (Table S3). However, effects on other cell cycle regulatory proteins were seen (**Table S4**)  Microarray gene expression data for NF-κB2 regulated genes associated with the cell cycle.(DOC)  Click here for additional data file

Genes (209): SLC25A20, CKAP2L, ESM1, SMC4, PKD1L2, ANLN, NIPAL3, CDT1, TENT5C, TOP2A, DDIAS, UBE2T, PTGS1, RDH5, CDCA5, DCBLD2, DEK, CHAF1B, MCM4, ANGPTL4, TTF2, KIF23, ANKRD46, MCM7, ACYP1, ENC1, NEMP1, CCNB1, TUBB3, RCC2, CENPW, MIMS2, RBBP8, HJURP, CCNA2, CDC20, NCAPG2, CDKN2D, NCAPD2, COL1A1, RACGAP1, MKX, AMMECR1, NDC80, CCL2, CENPE, SACK1D, EXO1, FOXM1, CDC45, TMEM97, DAZAP2, CDK19, PRC1, PMAIP1, SUGCT, AUTS2, MND1, CXCL12, KIF20B, CDKN3, TMEM64, CDCA3, CDCA8, TM7SF2, CEP55, KPRP, PRIM1, INSIG1, NETO2, CENPU, DICER1, TRIP13, MCM5, TMEM200A, PABIR2, CDCA2, CLIP3, LACTB2, CENPB, ILF3, H2BC12, SGO2, ORC6, SPC24, CEMIP, HMMR, FBXO5, CENPM, TMEM50B, KIFC1, SCG5, SKA3, ATP2A2, WDR37, FANCD2, SDC1, FSTL1, BUB1, NEK2, PRMT6, E2F2, MELK, NCAPG, RFC4, NUSAP1, TAP1, GLRX5, TP53INP1, GINS2, GADD45A, BIRC5, PTTG1, SELENOM, TFDP1, COL3A1, DLGAP5, TMEM144, UHRF1, TYMS, KNTC1, DRAM1, POLE2, MYADM, IGFBP5, BARD1, SCML1, CCN2, PBK, NPTX1, SMIM13, KCNJ2, CENPA, SKA2, DENR, H4C3, MCM3, PLK4, THBS1, LMNB2, CCBE1, LY96, RAD51AP1, PRR11, CKS2, IL12A, KLHDC3, SYT11, ACVRL1, ASF1B, UBE2C, ZWILCH, FAM111A, SH2D5, RAD21, FEN1, TACC3, PHLDA3, KRT34, STIL, CENPF, KIF11, HMGB2, CCNB2, H2BC5, PGF, CDCA7, STK40, SERPINE1, GAS6, AURKB, TPX2, EVL, HROB, SMCO4, PLAAT3, H2AC6, CWF19L1, POMGNT1, DAB2, PSMC3IP, CKAP5, BORA, TTK, GLS, GDF15, CCP110, CASP2, RGCC, HNRNPAB, ASPM, KDSR, TP53I3, TNFRSF10B, TOPBP1, SGCB, SGIP1, MED28, IPO5, AKIRIN1, DEPDC1, BTG2, CKAP2, RFC5, DESI2, TIMELESS, SMC2, MCM2, MDC1
Column: pgen.1004642.s012.xlsx-Sheet1-Genes_antagonistically_regulated_by_NF-kB2_and_p53
Caption: treatment, antagonistically regulated by EZH2, NF-κB2 and RelB (Fig. 5C, full gene list in **Table S2**)  Microarray gene expression data showing those genes regulated either in antagonistic or co-operative fashion by NF-κB2, RelB and p53. Values shown are fold effect for control siRNA versus the siRNA indicated. The cut off got this analysis is a 1.5× effect. Where more than one probe set was present on the array, the data shown here is for the one showing the greatest effect. Data for all probe sets can be found in the original microarray data.(XLSX)  Click here for additional data file

Genes (9): CDKN2B, CDKN2A, CDKN3, CDKN1A, CDKN1B, CCND1, MDM2, CDKN2D, CDKN2C
Column: pgen.1004642.s013.doc-0-Gene_Symbol
Caption: did not significantly affect p21WAF1 (CDKN1A) or p53 mRNA levels (Fig. 7C&D, see also **Table S3**)  Microarray gene expression data for Cyclin D1, Mdm2, and CDK inhibitors.(DOC)  Click here for additional data file

Genes (9): TSC1, FKBP1A, PSMA5, MAD2L1, CDC20, FBXO5, CDC16, ANAPC1, UBE2C
Column: pgen.1004642.s015.doc-0-Gene_Symbol
Caption: for RelB regulated genes, whose products are known to have effects on protein stability (**Table S5**)  Microarray gene expression data for RelB regulated genes associated with ubiquitin mediated degradation.(DOC)  Click here for additional data file

Paper: PMC4177746
